Source: Rummagene, which extracts columns of genes from supplementary tables. Genes are given as human symbols even where the study used another organism, and not in the table's order.

Genes (529): AARS1, ABAT, ABCD1, ABL1, ABLIM3, ACAA1, ACACA, ACE2, ACP4, ACSBG1, ACTA1, ACVR2A, ADAM15, ADGRV1, AGER, AHSG, AKAP5, AKR1B10, AKR1C3, ALDH1A2, ALDH3B2, ALKAL1, ALOX15, ANAPC2, ANGPT2, ANXA2, AP2A1, APLN, APOA1, APOE, APPL2, AR, AREG, ARG1, ARHGEF15, ARL2, ASAP3, ASIC1, ATP13A2, ATP1B1, ATP6AP1, ATP6V1E1, B2M, B4GALT1, B4GALT2, BAD, BCL2, BIN3, BLM, BMERB1, BMI1, BMP2K, BMPR2, BNIP3L, BUD31, C6orf89, CALM1, CAPZA1, CAPZA2, CASP3, CATSPERZ, CBLC, CBS, CCL17, CCL4, CCN1, CCNB1, CCND2, CD101, CD209, CD27, CD74, CDK16, CFAP298, CLIP1, CNTN6, COPB1, CRAT, CSE1L, CSN2, CSNK1A1, CTF1, CTH, CTNS, CUL5, CXCL17, CYBB, CYP26A1, CYP2C8, DAB2, DAPK1, DAPK2, DAZ1, DBF4B, DBH, DCAKD, DCN, DDB1, DDX1, DDX41, DDX56, DEFB114, DENND1B, DGAT2, DHX34, DKC1, DNA2, DNAH1, DNM2, DOHH, DPEP3, DPYSL3, DRD3, DSC2, DUOX2, DUSP7, DYRK2, DZIP1, E2F1, ECT2, EDN1, EID2, EIF2AK4, EIF6, ELF4, ELL3, ELOVL4, ELP3, ELP5, ENC1, EPHB2, EPO, EPS8L2, ERCC2, ERCC6, EREG, ETF1, EZH1, F2, FABP3, FASN, FBXL7, FBXO48, FECH, FEN1, FGF20, FGF8, FGFR1, FGG, FIBIN, FNIP1, FOXG1, FOXI1, FOXP1, FOXP2, FPR2, FRZB, FYN, FYTTD1, FZD2, FZD4, FZD7, GABRA4, GAS6, GATA4, GDI1, GLRB, GLTP, GNAQ, GNB1, GNG3, GPC3, GPER1, GPX1, GRIN2D, GRIP1, GSDME, GSK3B, GUCY1B1, H1-1, H1-4, H2BC9, H4C4, HAS2, HCLS1, HCN1, HDAC1, HDAC10, HEY2, HIF1A, HILPDA, HIPK2, HK1, HMGB2, HMOX2, HNRNPL, HOXA2, HOXA7, HRG, HRH2, HSD11B2, HTR2A, HYPK, ID4, IFIT3, IFIT5, IFNA21, IFNA4, IFNA6, IFRD1, IFT54, IGF2, IKBKG, IL10, IL17RA, IL17RB, IL17RC, IL23A, INCA1, INTS9, IQGAP1, IREB2, ITGAV, ITGB1, ITPK1, ITPR1, JAK2, KAT14, KCND1, KCNJ11, KCNMB3, KCNS2, KIT, KLF7, KLK2, KPNB1, KRT18, L1CAM, LAMB3, LATS1, LCAT, LEPROT, LGALS9, LGR4, LGR5, LLGL2, LMF1, LMOD2, LOXL3, LPAR3, LSM11, LYN, MAGEA2B, MAGI2, MAP2K5, MAPT, MBL2, MEAK7, MED1, MED24, MEF2D, MEN1, MESP1, MET, MFAP2, MGAM, MICU2, MIDN, MKKS, MLH3, MMP12, MMP14, MMP15, MMP9, MRE11, MRPL13, MSX2, MTMR4, MVD, MYH2, MYO10, MYO5A, MYPN, NABP2, NANOS1, NCK2, NCS1, NDFIP1, NDUFA7, NDUFB4, NDUFS2, NEFL, NEFM, NEK10, NFAM1, NFKBIA, NIPBL, NKAPL, NLRP2, NLRP7, NLRP9, NLRX1, NME2, NOP10, NOP16, NOS1AP, NOS2, NOVA2, NPNT, NR1D1, NR2E1, NR2F1, NRK, NTF3, NUDT11, NUP93, NUPR1, OR51B6, OR6F1, OR8S1, P2RY4, P2RY8, PABPC1, PACSIN1, PAF1, PAGR1, PANX1, PARD6A, PAX8, PCK1, PCNA, PDGFB, PDGFRB, PDIA2, PDS5A, PDS5B, PEBP1, PEG10, PEX5L, PHF23, PHPT1, PICALM, PIF1, PIK3R3, PINK1, PIP4K2A, PIWIL1, PIWIL3, PKD1, PKD2, PLA2G3, PLCE1, PLCG2, PLEK, PLEKHF1, PLXNA3, PLXND1, PML, POM121, PP2D1, PPARA, PPIA, PPM1A, PPP1R9B, PPP2R1A, PPT1, PRAME, PRDM2, PRDX2, PRDX6, PRKACB, PRKCD, PRKCE, PRKCH, PRKCZ, PRKN, PROS1, PRPF39, PRUNE1, PSEN2, PSMA6, PSMB4, PSMD2, PSMD8, PTEN, PTK6, PTK7, PTPRO, PUM1, PYCR3, PZP, RAB27A, RAD23A, RAD51, RANBP1, RAPGEF6, RARB, RARRES2, RBFA, RBP4, REN, REV1, RHOQ, RNASE6, RNF144A, RNF167, RPAIN, RPGRIP1L, RPS3, RTN4, RXRA, S1PR1, SAV1, SCGB1A1, SCIN, SCN4B, SDHAF2, SDHAF4, SELENON, SEMA4A, SEMA4G, SEMA5A, SERPINA5, SERPINB7, SETD2, SETMAR, SFRP1, SH3BP5, SH3GLB1, SHANK3, SHISA2, SHISA7, SHMT2, SIN3A, SIRT1, SLC11A1, SLC12A2, SLC1A2, SLC2A4, SLC39A5, SLC6A6, SLC7A11, SLC7A3, SLC9C2, SMAD1, SMAD7, SMARCC1, SMN2, SMURF1, SNAI1, SNAP25, SNCA, SOCS1, SOD1, SOX8, SPHK1, SPRED1, SPRY4, SQSTM1, SRSF5, ST3GAL1, STAT6, STAU1, STING1, STOX1, STS, STX4, SULF1, SUN3, SUPT7L, SYPL2, SYT3, SYT7, SYT9, TAB2, TAC1, TBXA2R, TBXT, TCAP, TEKT1, TGFBR2, TH, THBS1, TIMM29, TLR1, TMIE, TNF, TNFRSF4, TNIK, TNNT2, TOR1A, TP63, TRIM67, TRMT9B, TRPC5, TRPM4, TRPV2, TRRAP, TSC1, TSEN34, TSPO, TSPYL5, TWF1, TXNDC8, TYROBP, UBC, UBE2D2, UBIAD1, UBR5, UGT1A7, VAMP7, VASH1, VEGFD, VIM, VNN1, VPS35L, VSTM5, WASHC5, WNT1, WNT11, WNT5A, ZC4H2, ZEB1, ZFAND1, ZFP41, ZFPM1, ZNF675, ZSWIM9, ZW10
Column: bt-30-1-98-supple2.xlsx-GO_BP-Unnamed_244

Genes (534): A2M, AATF, ABCB11, ABITRAM, ABL1, ABL2, ACACB, ACAN, ACE, ACOD1, ACTN3, ACVR2B, ADIPOQ, ADRA2A, ADRA2B, ADRA2C, AGO2, AGRP, AGT, AGTPBP1, AGTR1, AIDA, AJUBA, AKR1C3, AKT1, ALAD, ALDH3A1, ALDH9A1, ALOX15, AMFR, ANGPT1, ANK2, ANO7, ANXA13, ANXA3, ANXA5, AP2A1, APAF1, APOBEC3H, APP, ARF6, ARHGAP35, ARPIN, ARRB2, ARV1, ARX, ASAH2B, ATP7A, AVPR1A, B2M, B3GALT4, BAD, BAG6, BAIAP2L1, BAP1, BARHL2, BAX, BBS4, BCAS3, BCL10, BCL2, BCL3, BCL6, BEND3, BID, BIN3, BLOC1S3, BMP6, BOK, BRSK2, BST1, BTG2, BTK, BUB3, CALM3, CAPZB, CARTPT, CASP2, CASP3, CATSPER4, CAV3, CCDC88A, CCL18, CCL5, CCM2, CCN1, CCN2, CCNB2, CCND3, CD200, CD28, CD36, CD46, CD55, CDC20, CDC25C, CDC73, CDK1, CEACAM1, CEP164, CFAP157, CFAP73, CHSY1, CITED4, CLIP3, CLOCK, CNOT6L, CNOT7, COCH, CORO1C, COTL1, COX10, CPLANE2, CPNE1, CRIPTO, CRKL, CRTC3, CSF1R, CSF2, CSNK1A1, CSNK1D, CTNNBIP1, CX3CR1, CYLD, CYP27B1, CYP2C9, CYP4F2, CYRIB, DAB2, DAG1, DAPK3, DAZL, DBH, DBP, DCUN1D4, DDX3X, DEDD2, DEFB105A, DEK, DHFR, DLG1, DLL1, DMAC2L, DNAH9, DPH3, DPP4, DSC3, DSP, DSTYK, DYNC1H1, ECM1, EDA, EEF1A1, EEF2K, ELF5, EPHA1, EPN2, EPO, ERBB3, ETV1, EXOC4, EZH2, F2RL1, FAT1, FBXO4, FBXW11, FBXW7, FEN1, FER, FERD3L, FERMT1, FGD2, FGF2, FGF21, FGF9, FGG, FHIT, FKBP1A, FKBP4, FLT1, FOXH1, FOXJ1, FOXO3, FOXO4, FPR1, FURIN, GABRA5, GAL3ST3, GALP, GCM1, GDNF, GEMIN7, GLS, GNAT1, GNGT1, GOPC, GORASP1, GPATCH1, GPSM2, GRAMD4, GRB2, GRIP1, GSKIP, GTF2I, GUCY2C, H1-5, H1-7, H2BC1, H4C6, HAND2, HAVCR2, HDAC2, HES1, HGF, HHEX, HLA-G, HMGB3, HNRNPU, HOXA9, HOXB9, HSD17B1, HSPBP1, HTR2B, HTT, IDI2, IFI6, IFNA5, IFNA7, IFNB1, IFNG, IFT172, IFT46, IGF1, IGF2, IL18, IL19, IL23R, ING5, INKA1, INPP5B, INSYN1, IRF3, ISLR2, ITGAX, ITGB1, ITPKA, ITPR2, JAG2, JARID2, KARS1, KCND2, KCNE2, KCNJ12, KCNRG, KDM3A, KDM6B, KMO, KNG1, KPNA4, KRAS, KYAT1, LAMA2, LAMC2, LAT, LCE6A, LDLR, LLGL1, LPAR1, LRP1, LRRC7, LYN, MACF1, MAOA, MAP1LC3C, MAP2K1, MAP3K14, MAP3K15, MAPK1, MAPT, MARCO, MCHR1, MCOLN1, MECP2, MED1, MEIS1, MIP, MLKL, MLLT6, MLYCD, MMP15, MMP16, MORC1, MRM1, MRNIP, MRPS34, MSL2, MSN, MTOR, MUS81, MVK, MYB, MYH3, MYOC, MYOZ1, NADSYN1, NCKAP1L, NDUFA8, NDUFB5, NDUFS8, NEDD4, NEFH, NFATC4, NFKBIL1, NFKBIZ, NGFR, NIN, NLRP10, NMB, NME5, NOS3, NOTCH1, NPR3, NR3C1, NR4A3, NRP1, NTRK1, NUP153, NUP58, NUP62, OBSCN, ODAM, OR14K1, OR51M1, OR6C74, OR6S1, PAFAH1B1, PANX1, PAQR7, PBX1, PCDHGC5, PCK2, PDCD4, PDCD5, PDE4B, PDE6C, PDGFRB, PEAR1, PER2, PGBD5, PHACTR4, PI15, PIEZO1, PIK3CA, PIN1, PIP4K2B, PKD2, PLA2G15, PLD2, PLEKHG2, PLET1, PLXNA2, PLXNA4, PNPLA2, POC1A, POC5, POLDIP3, PPA1, PPARG, PPIA, PPIB, PPM1B, PPM1D, PRDX1, PRIM1, PRKACA, PRKACG, PRKAG2, PRKCB, PRKG1, PRKRA, PRKX, PRMT2, PRSS2, PSMA7, PSMD10, PSMD3, PSMD9, PSME4, PTAFR, PTEN, PTGER3, PTH, PTK2B, PTPRS, PYCR2, RAB23, RAB8A, RAC1, RAF1, RANBP2, RARG, RASAL3, RB1, REST, RGS2, RHOB, RHOQ, RIGI, RIPK1, RNASEL, RNF40, RNF6, ROPN1L, RPH3A, RPL36, RTCB, RUBCN, RUFY3, RUNX2, S1PR1, SART3, SASH1, SCD, SCD5, SCGB1A1, SCN5A, SELENOT, SEMA3E, SENP2, SENP7, SETD2, SFRP1, SFRP2, SGPP1, SHANK1, SHANK3, SHISA6, SIN3A, SKP1, SLC13A1, SLC16A3, SLC25A33, SLC35A3, SLC35B4, SLC5A6, SLC6A3, SLC7A2, SLC9A9, SMG1, SMO, SNAI2, SNAPIN, SNCA, SNX33, SOX10, SPI1, SPTBN4, SRC, SRPX2, ST3GAL2, STAB2, STAP1, STK11, STXBP4, SUFU, SUSD4, SYN3, SYVN1, TAB2, TAB3, TACR2, TAFA3, TAS1R2, TBL1X, TBX21, TFAP2A, TFEC, TGFA, TGFB1, TGFB2, THBS4, THRAP3, TIAM1, TICRR, TIMP1, TLR2, TLR9, TMEM59, TMSB4Y, TNC, TNF, TNFSF14, TNNT3, TNR, TPCN1, TPD52L1, TRIM17, TRIP13, TRMT112, TRPC6, TSC2, TWF1, UBE2D3, UBE2Q1, UBP1, UCHL5, UCN, UGT1A1, UNC5C, UPF1, USP17L2, VAMP2, VAV1, VPS11, VSIR, VTN, VWA2, WDR12, WNT10A, WNT5A, WNT7A, WNT9A, XRCC6, YOD1, YTHDC2, ZBED3, ZC3H12A, ZCCHC3, ZCCHC4, ZDHHC19, ZFP36L2, ZNF106, ZNF385A, ZNF451
Column: bt-30-1-98-supple2.xlsx-GO_BP-Unnamed_245

Genes (527): ABCC8, ACLY, ACSL1, ACTN4, AGTR1, AKR1C3, AKR1D1, ALG10B, ALPL, ANGPT2, ANKRD27, ANXA1, AP2A2, APBA1, APBB2, APCS, APEX2, APOD, APOE, APRT, AR, ARHGAP27, ARHGAP35, ARL5C, ARL6, ATOX1, ATP7B, AURKB, B3GALNT1, B3GAT3, B3GNT8, BACE1, BAG4, BCL10, BCL2L12, BCR, BECN2, BLK, BMP2, BNIP3, BRAF, BRCC3, BST1, BTBD18, BTBD3, C2CD3, CAMK1, CAMK2N2, CAPRIN1, CAPZA3, CARD10, CARTPT, CASC3, CASP2, CASP3, CASQ1, CAV1, CAV2, CCDC187, CCL19, CCL8, CCN3, CCNE1, CCS, CD19, CD34, CD40, CD55, CDK1, CDKL3, CEMIP, CFLAR, CHD7, CHMP6, CKMT1A, CNOT12, CNOT9, CNPY4, COMMD3, COQ10B, CORO1C, CPEB1, CREB3L3, CRTC2, CSF2, CSNK1E, CWC15, CXCL10, CXCL11, CXCL17, CYP2C18, DAAM2, DAD1, DAPK2, DAXX, DCC, DCLRE1B, DCLRE1C, DCN, DDC, DDIT3, DEFB106A, DERA, DHCR7, DHX9, DLG1, DLX1, DNA2, DNAAF19, DPCD, DRD1, DSC1, DSCAM, DTNBP1, DTX4, DUSP22, DUSP9, DVL1, DYNC1H1, DYNC1I2, E2F8, EDN1, EEF2, ELFN1, ELOVL7, EPB41L3, EPGN, EPHA3, EPS15, ERBB4, ERCC6, ERGIC1, ESF1, EXD1, EXT1, F13B, F2, FASTKD2, FBXO7, FCHSD2, FDX1, FER, FES, FFAR1, FFAR4, FGF10, FGF21, FGF9, FKBP1B, FKBP4, FLNA, FLT3, FN1, FNDC5, FOS, FOXA1, FOXF1, FOXG1, FPR2, FPR3, FSHR, FYN, GABRB1, GADD45A, GCNT2, GEMIN6, GFRA1, GHRL, GINS4, GLA, GLIPR1L1, GLIPR2, GNGT2, GPC3, GPER1, GPLD1, GPSM2, GRAP2, GRB2, GRIA1, GSPT2, GUCY2F, GULP1, H1-6, H4C12, HDAC2, HGF, HIP1, HLA-E, HMGA2, HMGB1, HMSD, HOXB8, HP, HSD17B3, HSD17B4, HSF1, HSPBP1, HTR2C, HTR3C, HTT, HUS1B, ID3, IDE, IDH1, IFNA6, IFNA8, IFNG, IFNLR1, IFT57, IGFBP2, IGSF21, IHH, IL1A, IL23R, INO80B, IRS2, IRX3, ISG15, ITCH, ITGB2, ITPR3, JPH1, KCND3, KCNH1, KCNJ14, KCNS3, KDM1A, KEAP1, KIF11, KLF7, KLHL12, KLHL15, KRT6A, KYNU, LAG3, LAMB2, LAMP3, LATS1, LCN2, LCP2, LEP, LILRA5, LMO4, LMOD3, LPAR1, LRP5, LRRC55, LTN1, MAG, MAGOHB, MAOB, MAP2K5, MAPK1, MAPK15, MAPK3, MAPK7, MAPK8IP3, MBTPS1, MCTS1, MCU, ME1, MECP2, MED12, MEF2C, METTL14, METTL16, MFGE8, MGP, MIA3, MICB, MID1IP1, MITF, MLH3, MMP16, MMP19, MNAT1, MPL, MRPL18, MTOR, MYD88, MYH4, MYO1C, MYO5A, MYRF, NALF2, NCAPD2, NCAPD3, NCOA1, NDUFA9, NDUFB6, NEDD4, NEFL, NFE2L2, NHLRC1, NKX6-1, NLGN1, NLRC3, NME7, NOD2, NOL10, NONO, NOP53, NOS1, NPHP4, NPPA, NR0B1, NREP, NTRK3, NUDT15, NUMBL, OR2W3, OR51Q1, OR6C3, OSTN, OTP, P4HTM, PACSIN1, PAIP2, PAK2, PAQR3, PC, PCDH11X, PCDH8, PCDHGC4, PCLO, PDCD1LG2, PDE4D, PDE6B, PDPK1, PIAS1, PICALM, PIDD1, PIH1D1, PIK3R1, PIN1, PINK1, PKD1L3, PLA2G3, PLAAT1, PLCD1, PLK1, PLXNA1, PNPLA8, POFUT1, POLK, POLR1A, POLR3B, PPID, PPM1A, PPM1G, PPP1R3F, PPP2R5A, PPP3CA, PRAME, PRDX2, PREX1, PRIM2, PRKAR1A, PRKCD, PRKCH, PRKD1, PRMT6, PROK2, PROM1, PROX1, PRSS3, PRSS8, PSMB1, PSMD10, PSMD4, PSME1, PTEN, PTGER4, PTGS2, PTK2B, PTN, PTPN1, PTPRS, PYHIN1, RAB23, RAD51C, RAET1L, RAG1, RANGAP1, RANGRF, RAPGEF6, RARA, RASAL1, RASAL3, RASSF2, RB1, RBBP4, RBM24, RBP4, RELA, RFPL1, RFTN1, RGP1, RHOA, RIF1, RIOK2, RIPPLY3, RNASE3, RNASEH2B, RNF11, RNF14, RNH1, ROCK1, ROPN1L, RPS27L, RPS6KB1, RTP1, RUFY3, S1PR4, SASH3, SATB2, SCG2, SCGB1A1, SCYL2, SDCBP, SDF2L1, SEMA3D, SERPINA12, SERPINA7, SERPIND1, SERPINE1, SETD1A, SFRP4, SGMS1, SHC1, SHH, SHISA6, SIX1, SKI, SLC11A2, SLC12A2, SLC16A1, SLC24A5, SLC43A1, SLC7A4, SLC7A8, SLC9A1, SLC9A9, SLC9B1, SMAD5, SMARCC2, SMDT1, SMPD1, SNCG, SNRPB, SNX6, SOCS2, SOCS7, SOX4, SP3, SPAG9, SPATA31E1, SPCS3, SPINK4, SRC, SREBF1, SRSF12, ST3GAL4, STOML2, STOX1, SUN2, SUN5, SYBU, SYF2, SYNJ1, SYT12, SYVN1, TAMALIN, TCF7, TCF7L2, TEK, TEX14, TFAP2B, TGFB1, TH, THOC3, TIAM1, TIMP2, TIPARP, TLN2, TLR3, TMPRSS6, TNF, TNFSF11, TNFSF9, TOP1, TPM1, TRAF2, TREM2, TRPC5, TRPM2, TRPM4, TSLP, TSPO, TULP3, TWF1, TXLNG, UBE2E1, ULK1, UNG, UVRAG, VANGL2, VCAM1, VDAC1, VPS28, WAPL, WDR74, WFDC1, WNK1, WNT3A, WNT9B, XCL2, XDH, XRCC6, ZBTB7A, ZFPM1, ZNF423, ZNF497, ZNF830, ZP1, ZSWIM2
Column: bt-30-1-98-supple2.xlsx-GO_BP-Unnamed_246

Genes (532): ABHD6, ABL1, ACACA, ACE, ACVR1, ADGRE2, ADGRG1, AGGF1, AIDA, AKR1C1, AKR1C3, AKT1, AKT2, ALCAM, ALDH1A3, ALX1, ANAPC4, ANG, ANKRD1, ANKRD11, ANXA2, AP1G1, APC, APOA1, APOE, APOL1, AQP8, ARNT, ASCL1, ASPDH, ASPM, ASS1, ATF4, ATIC, ATP1A2, ATP2A1, AURKB, B3GALT2, BAIAP3, BBS2, BBS4, BCL2, BCL2L1, BCL2L12, BEST3, BFSP2, BIRC6, BMP4, BMP5, BMPR1A, BRCA1, BRINP1, BTRC, C1QBP, C2CD4B, CAMK2D, CARD18, CASC3, CASK, CASP3, CASQ1, CASQ2, CATSPERD, CBL, CCDC22, CCL11, CCL20, CCL21, CCNF, CCT8L2, CD44, CD80, CDC25A, CDC26, CDK5R1, CDYL, CLCF1, CNIH2, CNOT6, COPRS, COX11, COX5B, CPSF7, CRYL1, CSGALNACT1, CSNK1D, CSNK1G2, CSNK2A1, CTNNB1, CTR9, CTRB2, CTSH, CYP19A1, CYP2D7, CYP2W1, DAG1, DBH, DCN, DCTN1, DDIT3, DDT, DECR1, DEFB108B, DEFB114, DGKQ, DHPS, DHRS7B, DKK1, DLX1, DLX2, DNAJA1, DNASE1, DNM2, DOCK7, DRC4, DRD2, DSG1, DTNBP1, DVL2, DYNC1I2, DYNLL2, DYRK1A, ECH1, EDN2, EDN3, EDNRB, EFNA5, ELK1, EMC10, EP400, EPB41L5, EPHA4, EPHA6, EPN1, EPPIN, ERBB2, F2RL1, FABP4, FAHD1, FBXO31, FBXW7, FDXR, FES, FFAR3, FGF12, FGF13, FGFR1, FGFR2, FKBP4, FLOT2, FLT1, FOSB, FOXC2, FPR3, FSTL4, FTSJ1, FXN, FYN, GAK, GALR2, GATA2, GCG, GDF2, GFRA2, GHRL, GLI2, GLUL, GOLGA6B, GPC4, GPER1, GPX4, GSX2, GUK1, H2AC8, H2BC17, H3-3A, H4C11, HARS2, HAUS7, HDAC1, HEY1, HFE, HGF, HINFP, HIPK2, HLA-DMB, HMBOX1, HMGB1, HMGCR, HPN, HPX, HRAS, HSD17B2, HSPA8, IAPP, IDO1, IFNA10, IFNA7, IFNG, IFT52, IGF2, IL1B, INAVA, INPP5F, IRX1, ISL1, ISL2, ISLR2, ITCH, ITGB3, JAK2, JUP, KCNF1, KCNH5, KCNJ11, KCNK1, KDM2B, KEL, KIF13A, KIFC1, KLB, KLKB1, KMT2C, KRT16, KRTAP8-1, LAMP1, LDHA, LDLRAD4, LDOC1, LEP, LEPR, LGALS3, LGMN, LGR6, LIMA1, LMBR1L, LMNA, LMOD3, LPAR3, LRIG2, LRP4, LRRC10, LY96, MACC1, MAD1L1, MAG, MAP1B, MAP2K5, MAP3K6, MAPK11, MAPK7, MAPK8IP3, MAPKAPK5, MAPRE1, MASP1, MBD3, MCM8, MCOLN2, MDH1, MDM2, ME2, MED1, MED13, MEF2C, METTL22, METTL2B, MEX3C, MGAT1, MIF, MKLN1, MLIP, MMP17, MMP2, MMRN2, MOS, MPLKIP, MRPL15, MT-CO2, MTF2, MTNR1B, MYADM, MYH6, MYOC, MYOCD, NABP1, NALF1, NANOS3, NBDY, NCOA1, NCOR1, NCS1, NDFIP1, NDUFA10, NDUFA13, NDUFB7, NEDD9, NEK10, NEK4, NEO1, NF1, NFE2L1, NFKBIZ, NFS1, NGF, NLRP2, NME2, NOP58, NPPA, NPPB, NPY5R, NR2F2, NR5A2, NRDC, NRP2, NSMCE1, NSUN4, NUP210, OBSL1, ODF2L, OR2T6, OR2T8, OR51B5, OR51I1, OR6F1, PANK2, PCBD1, PCDH11X, PCDHB14, PCDHGB4, PCF11, PDGFB, PECAM1, PIAS4, PIGN, PIK3CA, PIK3R2, PIP5K1A, PLA2G4C, PLCB1, PLK1, PLXNA2, POLB, POM121, POMZP3, POT1, PPARG, PPID, PPP1CC, PPP1R15B, PPP3CB, PRKAA1, PRKACA, PRKACG, PRKAR1B, PRKCE, PRKCI, PRKN, PROX1, PRPF19, PSAP, PSAT1, PSMB2, PSMD11, PSME2, PSMF1, PTCHD3, PTF1A, PTGDR, PTGIS, PTK2B, PTN, PTPN2, PTPN23, PTTG1, PUS7, PYCARD, RAB37, RAB3D, RAB8B, RAC1, RAD51B, RANBP3L, RAP1A, RAPSN, RARB, RBBP7, RBM4B, RGP1, RHOB, RHOBTB1, RHOG, RIF1, RIMS2, RIPK2, RNASE6, RNF112, RNF125, RNF138, RNF148, RNF20, ROBO1, ROCK1, ROR2, RPF1, RPL3, RPS6KA3, RPS6KA4, RREB1, RUNX1, RUNX3, RYK, SACK1D, SARNP, SASH3, SCARF1, SCYL1, SEBOX, SENP6, SERPINB2, SETX, SFRP5, SH3BP4, SH3BP5, SH3KBP1, SHC1, SHH, SHTN1, SIGLEC9, SIPA1, SIRT1, SIX3, SLC13A5, SLC16A2, SLC16A7, SLC1A1, SLC25A21, SLC35B3, SLC37A2, SLC4A10, SLC8A1, SLC9C1, SLC9C2, SLX4, SMARCD1, SMC6, SMS, SMU1, SNAI2, SNRPD1, SNX5, SOCS1, SOCS6, SOD1, SOX18, SOX9, SPHK1, SPINT1, SPR, SREBF2, SRPX2, SSH3, ST3GAL3, STAB1, STBD1, STING1, STK11, STMN1, SUPT6H, SYK, SYT13, SYT17, SYT7, TAB3, TAF1, TAGLN3, TBX21, TBX3, TCF7L2, TCP1, TGFB1, TGFB3, THRA, THRB, TIGAR, TIMM50, TIMP3, TLR4, TLX2, TMTC2, TNFAIP8, TNFRSF1A, TNFSF11, TRABD2B, TRAF6, TRAK1, TRAPPC9, TREM2, TREML1, TRIAP1, TRPC1, TRPC6, TRPV1, TTK, TWIST1, UBAP2L, UBE2E2, UBR5, UBXN2A, UGT2B15, UMODL1, USB1, USP21, USP22, USP44, VCP, VDAC3, VPREB1, VPS25, VPS37B, WAC, WNT3A, XBP1, XCL1, XRN2, ZAP70, ZBTB1, ZEB2, ZIC1, ZMYND8, ZNF296, ZNF830, ZNHIT6
Column: bt-30-1-98-supple2.xlsx-GO_BP-Unnamed_247

Genes (539): ABL1, ACBD5, ACE, ACHE, ACP3, ADAM17, ADRA2A, AFG1L, AGFG1, AGO2, AGO3, AICDA, AKR1C2, AKR1C3, ALDH3A2, ALG5, ALOX12B, AMPD3, ANGPTL3, ANPEP, ANXA1, AP1G1, APCS, APEH, APOA2, APOBEC1, APOBR, ARHGAP4, ARRB1, ARSB, ASIC3, ASZ1, ATAD5, ATM, ATP13A5, ATP1B1, ATP2A2, ATP2B4, ATP5IF1, ATP6V0D2, ATP6V1D, AXL, B3GALT1, BBS4, BCAS3, BCL11B, BDNF, BEND3, BEX1, BIN3, BMP2, BMP6, BMP7, BMPER, BNIP3, BPHL, BRK1, BST2, C2CD2L, C2CD3, CACNA1H, CACNA1S, CADM1, CALB1, CASP3, CAV1, CCDC125, CCL19, CCL21, CCL28, CCND1, CCNG1, CD74, CD86, CDC25B, CDC7, CDT1, CFAP61, CHMP4C, CHRNA6, CHST5, CNOT11, COG6, COMMD1, COX15, CPEB3, CPNE5, CPTP, CSN2, CSNK1E, CSNK1G3, CSNK2A2, CUL3, CX3CL1, CXCR4, CYFIP1, CYP26B1, CYP27B1, CYP2D6, DAB2IP, DAPK1, DBH, DCHS1, DDB1, DDHD2, DDT, DDX3X, DEDD2, DEFB110, DEFB135, DGKQ, DIAPH1, DLG1, DLX2, DNASE1L1, DNM1, DNM2, DONSON, DRD2, DRD3, DSG2, DSP, DTL, DUOXA2, DVL3, DYNLL1, ECHS1, EDC3, EDN3, EDNRB, EIF2S1, EIF4G1, ELK3, EPB41L5, EPHA5, ERBB3, ERN1, ESRRB, F2, FABP1, FABP5, FABP9, FADD, FBP1, FBXL15, FBXO5, FES, FFAR3, FGF13, FGF8, FGFR1, FGFR2, FHOD1, FIGLA, FKBP1B, FKBP4, FLAD1, FLT1, FLT3, FMN2, FOLH1, FOXC1, FOXP1, FRZB, FYN, GAMT, GATA3, GCA, GCK, GDAP1, GDF7, GFRA3, GLI3, GNAI2, GNPAT, GOLPH3, GREM1, GRN, GSK3B, H2AC7, H2BC21, H3-3B, H4C3, HABP4, HACD1, HBB, HDAC2, HDGFL2, HEPHL1, HERC4, HEY2, HGF, HIF1A, HLA-DOA, HMGA1, HMGCR, HMGCS1, HNF1A, HOXA2, HRAS, HRH1, HSD17B4, HSPD1, HYAL2, IFI16, IFIT1, IFNA1, IFNA13, IFNA8, IFNW1, IFT81, IGFBP1, IGFBP3, IGFBPL1, IL13, IL1RN, IL2, IL5, ILDR1, INS, IRS2, ISG20L2, ITGA2, ITGA5, ITGB1, ITGB4, IYD, JADE1, JPH2, KARS1, KCNG1, KCNK2, KCNK3, KCNQ4, KDM6A, KHDC4, KIF5B, KIRREL1, KLF4, KLK7, KNG1, KRTAP11-1, L3MBTL1, LAMA5, LAMP3, LCK, LEF1, LHCGR, LIF, LIG4, LMOD3, LONP2, LRP1, LRTOMT, LTB4R2, LTF, LUC7L2, MAFB, MAGED1, MAP1LC3A, MAP1LC3C, MAP2, MAP3K13, MAP3K14, MAPK13, MAPK8IP1, MAPRE3, MCM8, MCMBP, MDH2, MECR, MEF2C, MEGF8, MFN1, MIDN, MIF, MINAR1, MLH1, MMD, MME, MMP19, MMP9, MPP2, MRE11, MRPL22, MSN, MT3, MTA3, MTIF2, MTMR4, MTX1, MYH10, MYH7, MYH9, MYO3A, MYOM2, MYPN, NCBP2, NCEH1, NCK1, NCK2, NCKAP1L, NCOR2, NDUFAB1, NDUFB8, NEFL, NELFE, NETO2, NF2, NFATC4, NFE2L2, NFIB, NGFR, NHLRC1, NHLRC3, NHP2, NLE1, NME2, NOTCH1, NPLOC4, NPNT, NPY5R, NR1I3, NRP1, NSD2, NTSR1, NUCKS1, OR10AG1, OR14K1, OR1L4, OR2T3, OR51I2, PAK2, PAN2, PAWR, PAX6, PCCA, PCDHB13, PCSK9, PDGFRB, PEX1, PFN2, PIK3CD, PKLR, PLPP1, PLXNB1, POLL, POLR2G, PPM1B, PPM1E, PPP1CA, PPP1R1B, PRDX5, PRF1, PRKAR2A, PRKCD, PRKD1, PRND, PRNP, PRPH2, PSMB3, PSMD12, PSMD5, PSMD6, PTEN, PTGER1, PTGS2, PTN, PYDC2, RAB39A, RAB3B, RAB8B, RAC3, RAE1, RAF1, RAP1GAP, RAPGEF2, RASA1, RB1, RBBP8, RBFOX2, RBM41, RBX1, RC3H2, RENBP, RESF1, RETREG3, REV1, RGPD4, RGS2, RHOA, RHOC, RICTOR, RNF149, RNF168, RNF207, RNF31, ROMO1, RPL3, RPL4, RPS3, RPS6KB1, RPSA, RRAGC, RSU1, RTF1, RTN4R, RUNX2, SACK1D, SALL1, SAMHD1, SAXO6, SCRIB, SCX, SERINC5, SERPINA10, SERPINB12, SETD1B, SH3BP1, SH3BP4, SHANK2, SHC2, SHH, SHLD2, SIN3A, SIRT2, SIX3, SKI, SKP1, SLC17A1, SLC18A2, SLC1A2, SLC25A12, SLC25A18, SLC35H1, SLC36A3, SLC39A1, SLC9C1, SLC9C2, SLFN11, SLIT2, SMAD1, SMAD3, SMARCD2, SMPD3, SNCA, SNRPD2, SNX3, SOCS5, SOX11, SOX14, SOX6, SOX9, SPART, SPEM1, SPG11, SPINK6, SQSTM1, SRD5A1, SREBF1, SRF, SRRT, ST8SIA1, STAC3, STAR, STARD3NL, STK3, STMND1, STOX1, STYX, SUMO1, SUN2, SUPT7L, TBPL1, TERT, TET2, TGFB1, TGFB2, TGFBR1, TH, THAP1, THRAP3, THRB, THY1, TIMP4, TLE1, TLR2, TLR5, TLX2, TMEM179B, TMEM79, TMSB10, TMTC3, TNF, TNFRSF12A, TNFSF10, TNFSF11, TNKS, TOP6BL, TOR1A, TP63, TPCN2, TRAM1L1, TRIAP1, TRIB3, TRIM15, TRIM21, TRIT1, TRMT112, TTC28, TTLL1, TTN, TUB, TXN, UBA52, UBE2G1, UCN2, UHRF1, USP26, UTP6, UXT, VEGFA, VIP, VPS29, VPS35, WDR35, WNT4, XPO1, YES1, ZC3H12A, ZC3H8, ZFP36, ZFPM2, ZFYVE28, ZFYVE9, ZIC3, ZNF292, ZNF564, ZP3
Column: bt-30-1-98-supple2.xlsx-GO_BP-Unnamed_248

Genes (537): AADAT, ABCA1, ABCD2, ABL1, ACADL, ACOT9, ACP3, ACSL6, ADAM15, ADIPOQ, ADORA1, ADPRH, ADRA2C, AGER, AGO4, AGTR2, AHSG, AKR1C1, ALDH6A1, ALDOB, ALKAL2, ALOX15, ALOX15B, ANKIB1, ANXA2, ANXA3, AP2B1, APBB1, APOA4, APOBEC3C, APOE, APP, ARHGDIA, ARHGEF37, ARL13A, ARRB2, ASCL2, ATAD1, ATF4, ATG14, ATM, ATP13A5, ATP1B2, ATP6V0A2, ATP6V1C2, AXIN2, B4GALNT1, BAIAP2L1, BAK1, BCL2, BDKRB1, BDKRB2, BIRC2, BMAL1, BMP2, BMP4, BMPR1B, BRAF, BRCA2, BRINP2, C2CD3, CACTIN, CAD, CALHM1, CALR, CARD14, CASP4, CASQ2, CBL, CBLN1, CC2D2A, CCDC136, CCDC69, CCL22, CCNG2, CCT5, CD40LG, CD55, CD74, CD81, CDC25C, CDC45, CDK5R1, CELSR1, CENPW, CHMP4A, CIDEB, CLASP1, CLEC4E, CNOT6L, COASY, COQ10A, CPEB3, CRADD, CRB1, CRLF3, CSNK2A1, CTDP1, CTNNA3, CUL5, CXCL12, CYFIP2, CYP2E1, DACT1, DAPK1, DBN1, DCAF4, DCN, DCX, DDOST, DDX1, DDX25, DDX5, DEFB112, DEFB136, DHX9, DKK1, DLG2, DLG3, DLL4, DLX4, DNASE1L2, DOK1, DPM1, DRD3, DRD4, DSG3, DSTYK, DTL, DTNBP1, DTX1, DUSP18, DYNLT2B, E2F4, EAF2, EDEM2, EDNRB, EEF2, EFEMP1, EGFR, EHD4, ELANE, ELOVL4, ENPP1, ENSA, EPCAM, EPHA7, EPX, ERAL1, EREG, ETS1, EXOC1, EZH2, FAM89B, FAR2, FAT4, FBH1, FBLN1, FBXW7, FFAR2, FGA, FGD5, FGF14, FGF19, FGFR3, FHL2, FIGNL2, FLT3, FOLR3, FOXA2, FYRD1, GAPDH, GBA2, GCAT, GDF2, GDF9, GJC2, GLB1, GLI1, GMFG, GNAS, GPAM, GPCPD1, GPER1, GPR149, GPR161, GPR32, GPR35, GPR37L1, GRB2, GREM2, GRHL2, GRIK2, H1-1, H2AX, H3C1, H4C8, HAMP, HAUS8, HDAC2, HFE, HLA-DPA1, HMOX1, HNF1B, HNRNPA1, HNRNPK, HRG, HSCB, HSPA1A, HSPE1, HYAL2, IFNA10, IFNA14, IFNA2, IFNB1, IFRD1, IGFBP5, IL16, IL2, IL4, ING2, INSR, INTS3, IRS2, ITGAV, ITGB1BP1, ITGB5, ITPK1, JAK2, KCNE2, KCNMA1, KCNMB4, KDM4C, KEL, KHK, KIAA1586, KIF2B, KIFAP3, KRT1, KRT17, KRTAP19-1, LAS1L, LCN2, LEF1, LEP, LHX2, LIMK1, LIPA, LMOD2, LOXL2, LOXL3, LPIN3, LRP4, LST1, LUC7L2, LYN, MACF1, MAN2A1, MAPK1, MAPK15, MAPKAPK2, MAPT, MCHR1, ME1, MECP2, MED25, METRN, METTL14, METTL3, MEX3D, MMP12, MMP13, MNX1, MPO, MT-CYB, MTOR, MTPN, MYH8, MYT1L, NAA60, NDUFB1, NDUFB9, NECTIN3, NEGR1, NETO1, NEUROD1, NF1, NFATC4, NFKB1, NGF, NGFR, NKX6-1, NLK, NME1, NME2, NOG, NOL9, NOP53, NOTCH1, NPBWR1, NPPA, NPPC, NPSR1, NPY2R, NR1H4, NR4A1, NR5A1, NRAS, NSMCE3, NT5C, NUP153, OR10R2, OR2W3, OR52D1, OR5J2, ORMDL2, OTUD3, PAGR1, PANX1, PARD6A, PARD6G, PAX2, PAXIP1, PCBP2, PCCB, PCDHB11, PCGF2, PCSK1N, PDE1B, PEX6, PHLDB1, PIGM, PIK3CG, PKIB, PKM, PLCZ1, PLEKHG5, PLIN5, PLXNB3, PMPCB, POU1F1, POU4F1, PPM1A, PPP1R11, PPP1R2B, PPP1R3E, PPP2R3C, PPP2R5B, PRELID3B, PRKAA1, PRKACA, PRKAG2, PRKAR2B, PRKCD, PRKCE, PRKD1, PRMT1, PROK1, PRRX1, PRSS3, PRTN3, PSMB4, PSMD13, PSMD7, PSME4, PSMG2, PTBP3, PTCH1, PTCH2, PTGER2, PTK2B, PTPN2, PTPN6, PYGO1, QRFP, RAB11A, RAB11FIP2, RAB5A, RAB6A, RAP1GDS1, RAP2B, RASA1, RASAL3, RASL10B, RAX, RB1, RBL1, RBM4, RBPMS2, RBX1, RECK, REM2, RET, RGS4, RHOT1, RNF133, ROCK1, RPL4, RPL5, RPSA, RPTOR, RTP4, S100A10, S100A8, SAFB2, SAMM50, SARAF, SCGB2A1, SDK1, SEMA7A, SERPINB11, SERPINC1, SERPINE2, SERPINH1, SESN1, SETD1A, SETD5, SF3A2, SFRP1, SGK3, SH3RF1, SHC3, SHTN1, SIN3A, SIRT2, SKI, SLAMF8, SLC19A1, SLC1A5, SLC26A5, SLC38A11, SLC38A6, SLC39A12, SLC52A1, SLC5A8, SLC7A11, SMAD4, SMARCD3, SMG6, SNAI2, SNAPIN, SNCA, SNRK, SNRPD3, SNX5, SOD1, SORBS2, SOS1, SOX9, SPAG6, SPIRE1, SPN, SRD5A1, ST8SIA5, STAM, STAT3, STC2, STK4, STK40, STYXL1, SUMO1, SUPT6H, SUSD2, SYK, SYT8, TACSTD2, TARS1, TBC1D10A, TBC1D10C, TBC1D14, TBC1D32, TENM4, TET3, TFCP2L1, TFDP1, TGFB2, TGFBR1, TGFBRAP1, THADA, THBS1, TLE2, TLR2, TLR3, TM7SF3, TMC8, TMEM204, TMEM64, TMPRSS6, TNF, TNFAIP3, TNFRSF11B, TNFRSF18, TNFSF10, TNFSF18, TNN, TNNI3, TOPAZ1, TP53, TP63, TRIM25, TRIM67, TRIP13, TSPAN6, TULP1, UBB, UBE2G2, UBXN2B, UCN, USP10, USP27X, USP30, USP44, USP50, VAMP8, VASP, VAX2, VDAC1, VLDLR, VPS25, WASHC2C, WBP2, WDR33, WDR55, WEE2, WNK1, WNT3, WNT3A, WNT4, WNT5A, XKR8, ZAP70, ZC3H3, ZHX2, ZNF296, ZNF593, ZNF683, ZW10
Column: bt-30-1-98-supple2.xlsx-GO_BP-Unnamed_249

Genes (532): ABL1, ABLIM1, ACD, ACTA1, ACTB, ACVRL1, ADAM17, ADAMTS9, ADGRG1, ADGRL1, ADTRP, AKR1C3, AKT1, AKT1S1, AMBRA1, ANLN, ANO9, ANXA1, ANXA4, APBB1, APC, APEX2, APOA1, APOE, APP, APPL2, ARID3A, ARID4A, ARL13A, ARL2, ARL6, ARRB2, ARX, ASH1L, ASIC2, ASPH, ATG4C, ATP1B3, ATP2A3, ATP6V0D2, AZU1, BACE2, BCL2, BECN1, BIN1, BIRC3, BMP4, BMP7, BMPR2, BMX, BRINP1, BTG2, BUB3, C1QTNF12, C2CD5, CALCA, CALR, CAMK2A, CAPN1, CATSPER4, CATSPERZ, CBR1, CCL21, CCL23, CCL28, CD164, CD200R1L, CD44, CD81, CDC20B, CDC50B, CDC7, CDH1, CH25H, CHD7, CHFR, CITED4, CLDN3, CLIP3, CNOT6L, CNOT7, COMMD1, COQ6, CPEB1, CPEB3, CPNE5, CPSF7, CSNK2A2, CX3CR1, CXCL10, CYP2F1, DAAM2, DAO, DAPK1, DCC, DCN, DDB1, DDX3X, DDX5, DEFB113, DEFB134, DHRS3, DHX30, DHX9, DIS3, DLG4, DLX5, DMRT1, DNAH1, DNASE1L3, DNM2, DNM3, DPM2, DPYSL2, DRD5, DRG1, DSN1, DSP, DUSP3, DYNLT2B, ECT2, EEF1AKMT1, EFNA1, EGR1, EIF2AK4, ELK4, ELP6, EOMES, EPGN, EPHA8, ERLEC1, ERRFI1, ESYT1, ETV2, EXOSC5, F11R, F2, FASTKD2, FBLN1, FBXO7, FBXW7, FCAR, FDX1, FGB, FGF13, FGF18, FGF21, FGFR2, FH, FHL1, FLRT3, FLT1, FLVCR1, FOXA1, FOXM1, FOXP2, FOXP3, FYN, FYRD1, G6PD, GBA3, GDNF, GHRL, GIT1, GLI2, GLIPR2, GM2A, GNRH1, GPER1, GPR15LG, GPRC5B, GRB2, GRB7, GRK4, GRPEL2, H2AX, H2AZ1, H3C4, H4C2, HAO2, HAS2, HAUS5, HDAC1, HEMK2, HES1, HES2, HES7, HEY1, HGF, HHEX, HINT1, HJURP, HLA-DPB1, HNF4A, HNRNPC, HNRNPU, HOXD3, HSPA1B, HSPB1, HYAL2, IAPP, IDO2, IFNA13, IFNA16, IFNA4, IFT80, IGF1, IGFBP6, IL26, IL27, IL2RA, IL36R, IL6R, IMMP2L, INAVA, INO80B, INS, IQGAP1, ITCH, ITGA3, ITGB1, JAG2, KANK1, KAT2A, KCNA5, KCNB2, KCNJ2, KCNMB1, KCNN2, KIT, KLHL22, KMT2B, KMT2C, KNSTRN, KRT6A, KRTAP13-2, L3MBTL3, LARS1, LDHA, LDOC1, LGALS1, LHX1, LIN28A, LIPC, LIPG, LMOD2, LMOD3, LPAR3, LPIN2, LRIG1, LRP6, LRRC24, LTV1, LYN, MACROH2A1, MAFG, MAG, MAGEA3, MAP1B, MAP3K13, MAP3K3, MAPK3, MARF1, MASP1, MBD5, MBOAT7, MBTPS1, ME2, MGARP, MICU2, MICU3, MLXIPL, MMP14, MOAP1, MOV10, MPV17, MRGBP, MSTN, MTOR, MYH11, MYH9, MYO18B, MYO5A, MYOZ1, NACC2, NAPRT, NCAPG2, NCBP1, NCKAP1L, NDUFAF2, NDUFB10, NDUFB2, NFAM1, NFE2L2, NFKB2, NFKBID, NGF, NGFR, NHERF1, NKX6-1, NLRC3, NLRP12, NLRP7, NMD3, NME1, NME2, NME5, NME7, NMT1, NONO, NPEPPS, NPPA, NPR1, NPTN, NR0B1, NR1D2, NR1I3, NR2E1, NR4A2, NR5A1, NRP1, NUDT1, NUMA1, NUP160, OR10H5, OR2T29, OR2T8, OR4C13, OR52B2, OR52H1, OSM, OXT, P2RX7, PAIP2B, PAPLN, PARD6B, PARP1, PAX8, PCDHB10, PCOLCE, PDE6B, PDHX, PDPK1, PDXP, PEX7, PFKFB2, PGAP3, PGPEP1L, PI16, PIK3R1, PIRT, PKIA, PLA2G1B, PLAT, PLCB1, PLCL2, PLD1, PLXNB2, PNPO, POGZ, POLE, POLM, POU3F2, POU4F2, PPP1CB, PPP2R1A, PRCC, PRDM15, PRKCQ, PRKCZ, PRKDC, PRKRA, PRNP, PROX1, PRR9, PSMB5, PSMD6, PSMD8, PSME1, PTGER3, PTK2, PTK6, PTPN1, PTPN22, PTPN6, PTPRC, PTPRD, PTPRF, PTPRS, QPRT, RAB18, RAB38, RAC1, RACGAP1, RAP2C, RAPGEF1, RASA1, RB1, RBL2, RBMX2, RBPJ, REC8, RELA, RFX6, RGN, RHO, RHOB, RIF1, RIOK1, RND3, RNF31, RPL5, RPS3, RTN4R, RYR1, S100A7, S100A9, S1PR2, SACK1G, SASH1, SCAP, SCGB2A2, SCMH1, SEC31B, SELENON, SEMA3F, SEMA3G, SEMA5A, SERPINB7, SGPL1, SH3RF2, SHISA6, SHPK, SLC23A3, SLC25A1, SLC25A4, SLC2A4, SLC38A8, SLC4A4, SLC6A1, SLC9A9, SLIT2, SMAD3, SMARCE1, SMPD1, SNRPE, SNX33, SNX4, SOAT1, SOCS2, SOD1, SOD2, SOS2, SPDEF, SPIRE2, SPTA1, SPTBN4, SREBF1, ST14, STAT1, STK10, STK11, STK39, STN1, STRA8, STX1A, SYCE1, SYK, SYNJ2BP, SYT7, TAB3, TADA2A, TAOK2, TAT, TCF25, TCF7L2, TDRD7, TFDP2, TFEC, TGFB1, TGFBR2, THBS1, TIAM1, TIGAR, TLE3, TLR4, TLX2, TMEM38A, TMPRSS6, TNFAIP3, TNNT2, TOMM7, TP53, TRIM24, TRIM26, TRIM32, TRPC3, TRPM1, TRPV1, TRPV2, TSC1, TTLL3, TULP2, UBAP1L, UBC, UBE2H, UCN, UGGT2, UIMC1, USP42, VCPKMT, VDR, VEGFA, VEPH1, VMA21, VPS4A, VTCN1, WBP11, WBP2, WNT16, WNT3A, WNT5A, WSB1, XBP1, XCL1, YTHDC2, ZBTB16, ZFP36L1, ZNF365, ZNF385A, ZNF420, ZRSR2
Column: bt-30-1-98-supple2.xlsx-GO_BP-Unnamed_250

Paper: PMC8724844 (part 80 of 138)
